Paper: PMC13544127
Gene lists read by software from the paper's tables and supplementary files (Rummagene). Names were converted to human gene symbols, whatever the organism studied; row order is not kept.

Column: v1.xml-Table_3-Gene_Name
Genes (13): ADCY2, ADH1B, CNTNAP3B, DMBT1, FZD5, HCFC1, JAKMIP3, MALRD1, OR4C6, PRKN, PTPRD, PWWP4, USP17L15
